Paper: PMC4814526
Gene lists read by software from the paper's tables and supplementary files (Rummagene). Names were converted to human gene symbols, whatever the organism studied; row order is not kept.

Column: fnins-10-00127.nxml--Gene
Caption: and tau/phosphorylated tau for Alzheimer's disease (AD), α-synuclein for PD, and SOD1/mutant SOD1 and TDP-4**3**  A selection of proteins identified in EVs isolated from cultured cell media (neurons, astrocytes, microglia, oligodendrocytes) and CSF that are relevant for the CNS under physiological and pathological conditionsANGAPOEAPPCD13CPCNPEAAT1GRIA2GRIA3GRIA4HNRNPA1IL1BMBPMCT1MMP2MMP9MOGNEFLNEFMPAR4PARK7PFN1PLP1PPIAPRNPSOD1SNCASYN1MAPTTARDBPTUBA4AVCPVEGFA
Genes (31): MMP2, NEFL, PFN1, IL1B, SOD1, VCP, SLC1A3, NEFM, TUBA4A, PLP1, APOE, SNCA, TARDBP, GRIA3, PPIA, HNRNPA1, SYN1, PARK7, APP, ANG, ANPEP, PRNP, GRIA2, GRIA4, CP, VEGFA, MMP9, MAPT, MBP, CNP, MOG
